Gene lists read by software from the paper's tables and supplementary files (Rummagene). Names were converted to human gene symbols, whatever the organism studied; row order is not kept.

Genes (24): DAP3 AP2B1 DDX17 AP1B1 ACOT9 AP2S1 CCT2 AP2M1 CDC23 DHX15 CHCHD1 AP2A2 AP2A1 ANAPC7 ATAD3B CLTC CCT4 BANF1 CFL1 DDX5 CSNK2A1 AURKAIP1 ATP5MF BAG2
Column: 41421_2024_708_MOESM1_ESM.pdf-2-Proteins_interact_with_both_NUMBWT_and_NUMBR630H

Genes (24): FAU H2BC18 EPS15 HNRNPA0 HACD3 IPO7 HNRNPM KRT8 FAM120A HNRNPL ILF2 H3-7 LTV1 EPS15L1 GEMIN4 KANK2 GPRC5A HADHA H1-3 HNRNPU GNL3 HNRNPUL2 KPNA1 KHDRBS1
Column: 41421_2024_708_MOESM1_ESM.pdf-2-Unnamed_0

Genes (24): NPM1 PARP1 MRPS27 MRPS25 PPP6R3 PPP2R1A NAP1L1 MRPS31 NUMBL MRPS23 NUMB NUCLEOLIN MRPS26 MRPS5 PPP2R2A MRPS33 MRPS6 MRPS9 MRPS35 MRPS22 MRPS7 MRPS34 MRPS24 MRPS28
Column: 41421_2024_708_MOESM1_ESM.pdf-2-Proteins_interact_with_NUMBWT

Genes (24): RPL32 RPL27 RPL19 RPL34 RPL26 RPL23A RPL24 RPL30 RPL28 RPL31 RPL15 RPL18A RPL18 RPL17 RPL36 RPL22 RPL14 RPL35 RPL13 RPL13A RPL27A RPL3 RPL23 RPL35A
Column: 41421_2024_708_MOESM1_ESM.pdf-2-Proteins_interact_with_NUMBR630H

Genes (24): RPS16 RPS24 RPS4X RPS17 RPS18 RPS21 RPS27L RPS15 RPS25 RPS14 RPS13 RPS19 RPS5 RPS2 RPS26 RPS29 RPS3A RPS20 RPS28 RPS23 RPS3 RPS6 RPS15A RPS12
Column: 41421_2024_708_MOESM1_ESM.pdf-2-Unnamed_1

Genes (23): TSR1 TCOF1 SNRNP70 U2AF1 U2AF2 SRSF9 SUPT16H SNRPE SRSF6 SNRPB SNRPD2 SNX9 SURF6 TUFM TRA2B SRSF1 UBR5 SLC25A3 SRSF3 SNRPG SNRPD3 SSB SSBP1
Column: 41421_2024_708_MOESM1_ESM.pdf-2-Unnamed_2

Genes (23): PKD2 EIF3H PNO1 RPL29 PDCD4 MRPS18C CALM3 SMARCA5 DDX41 AKAP8 SQSTM1 KPNA2 CAD MRPL49 RPL21 CCT5 SKP1 SPAG9 BYSL PGAM5 KRT6B PRMT5 CSNK2B
Column: 41421_2024_708_MOESM1_ESM.pdf-2-Unnamed_3

Genes (24): HSD17B12 GIMAP4 GTF3C1 MT-CO2 ELP1 DDB1 DCAF7 ANKRD28 CCT3 HADHB PHKA2 LUC7L2 CDC27 NCOR1 AHSG ATP8B1 HSPB1 HSPD1 CDC16 EEF1A1 CCT8 EPPK1 GAPDH ANXA2
Column: 41421_2024_708_MOESM1_ESM.pdf-2-Unnamed_4

Genes (12): EIF3G EIF3E EEF2 EIF4A1 EIF3M EIF3I EIF3B EIF3A EIF3D EIF3CL EIF3L EIF3F
Column: 41421_2024_708_MOESM1_ESM.pdf-4-DYNLL1

Genes (12): MOV10 MRPS14 MRPS10 MRPS16 MRPS2 MATR3 MRPS21 MRPS12 MRPS17 MRPS11 MRPS18B MRPS15
Column: 41421_2024_708_MOESM1_ESM.pdf-4-MACROH2A1

Genes (12): RBMX RALY PYCR3 RPL10A PRKDC RBM39 RNGTT RACK1 RPL12 RPL11 RCN2 PTCD3
Column: 41421_2024_708_MOESM1_ESM.pdf-4-PRDX4

Genes (11): RPS11 RPL6 RPL4 RPLP1 RPLP2 RPL5 RPL7 RPL7A RPLP0 RPS10 RPL8
Column: 41421_2024_708_MOESM1_ESM.pdf-4-RPL36AL

Genes (11): SLC25A10 SERBP1 RPS9 RPS8 SAFB RUVBL1 RPSA SET SLC25A11 RSF1 RUVBL2
Column: 41421_2024_708_MOESM1_ESM.pdf-4-RPS7

Genes (11): YWHAQ ZNF326 ZFR ZC3H4 WDR26 ZNRD2 ZC3HAV1 YBX1 YWHAE XRN2 YWHAB
Column: 41421_2024_708_MOESM1_ESM.pdf-4-USP9X

Genes (11): SUGP2 YBX3 UACA YTHDC2 WDR82 USP7 YPEL5 SRSF7 TBC1D32 TBL1XR1 SYNCRIP
Column: 41421_2024_708_MOESM1_ESM.pdf-4-SRP72

Genes (8): SLC25A1 YWHAG SEC61A1 ZNF572 TUBAL3 TOMM22 TRIM28 PPP6C
Column: 41421_2024_708_MOESM1_ESM.pdf-4-PHKG2

Paper: PMC11494200
